Paper: PMC12721125 (part 99 of 164)
Source: Rummagene, which extracts columns of genes from supplementary tables. Genes are given as human symbols even where the study used another organism, and not in the table's order.

Column: peerj-13-20467-s006.xlsx-c5_go_v2023_2_Hs_symbols-Unnamed_345
Genes (503): HAVCR2, PRKAB2, SGCD, CWC22, GPHA2, ITGB3, COL12A1, NPRL2, GOLPH3, ISL1, PDE9A, PDE6H, CHRNB4, HES5, SNX6, NFKBIZ, RAD50, NKX3-2, MUL1, KLF16, RCC1L, EPM2AIP1, SHCBP1L, STX11, IGF1R, PBXIP1, FGF1, SLU7, WNT3A, CIAO3, CSNK1A1, DNMT3A, FLOT1, RCHY1, FXN, PTPN3, CUX2, SLC11A1, COPG1, STAT3, PLXNA3, MT1F, FUT6, WDR82, SGO1, RGS4, MECP2, SAR1B, WNK1, MIB1, MBD3L5, SPN, KANSL3, PDCD1LG2, SACM1L, SHISA3, IL1B, TMBIM6, KIF13A, TMEM59, MSX2, ZFP36L1, CHRNA7, DPYSL2, DLG5, RYR3, MINAR1, ERBB2, SEC24B, SMPD1, SPDYA, DNAJA2, NR1H2, SHH, YBX2, HLA-E, PLG, TNFRSF11A, SMTN, SLC16A3, KLRC3, CA4, GH1, MST1, DCAF13, HCN4, IFNA17, SLC38A4, RUNX1T1, WASF1, FOXD1, CRY1, GTSE1, NSMF, LRFN3, PRELID1, PDLIM2, NRG1, MADD, SUV39H1, FRZB, NDUFC2, REEP2, TSSK3, ZDHHC15, EMP2, LRP2, IGF2BP1, PAM16, LYL1, IL10, HTR2B, JUNB, KRT28, PPM1F, NCSTN, PREPL, PKIA, TTYH1, ZC3H12A, HADH, SYT11, FTCD, KCNC2, MAN2A1, OR10H4, SIK2, NCKAP1L, DUSP15, SP1, SPINK7, ING3, KCNA3, SEMA5A, IREB2, FYN, DDX1, UBR2, MOAP1, MPV17L2, ELOC, MARCHF7, NBL1, ENPP2, SBNO2, USF1, GDF5, DLL1, NDNF, RNASEH2B, IFI16, WNT10B, SRRM1, PNPT1, NUSAP1, TRPC1, SEPTIN11, RAB21, ST3GAL2, OBI1, NDUFA13, SPEF2, TMEM98, FLT4, EIF6, CSNK2B, MYT1, INS, CYBB, CSNK2A2, MNAT1, NUMBL, CEP85, SCN1B, FGF8, TNFRSF14, LIMK1, PTPN22, EPHB1, DCUN1D3, CNGA2, TLR9, TMOD2, PALS2, PICALM, TAF9, RERG, GABRA2, OPA1, DCLK1, SHFL, SLC22A2, POTEJ, S100A12, LAMTOR3, IRF3, DAZ3, CXCL9, HIPK3, GTF2IRD1, IDO1, RPS15, LRRC26, KCNMB4, SLC6A3, PHB2, TRIM5, EPHA4, IL4R, SIRPG, MEIG1, KIF20A, GNAL, IL15, OR5P3, RPE65, WASHC5, MTMR6, MYD88, HNF1B, FLNA, PPARG, ZNHIT3, GABRB1, PRDM7, FOXK2, ROBO2, KRT222, SAMSN1, FUT7, KIF2A, CYRIB, NLRP2B, COPB2, ELAC1, NAA80, E2F7, VCL, PRKD1, PPARGC1A, CSF2RB, DNM2, MTOR, OR10H1, USP5, GRK1, MYPN, GLI3, GCK, OR5H14, SRC, TGFB1, GMFB, STAT5B, DVL3, CTNNBL1, COX6B2, CUBN, ENY2, RUFY3, XBP1, RPS13, DRD1, OSBP2, SDC4, CPNE9, MGARP, RELL2, TJAP1, GABRQ, SEMA3E, KIF22, LEFTY1, IL27, CPLX4, CNN2, NAF1, RORA, TUBB, MYL9, FZD6, LSM2, TAOK3, IQGAP1, FOXJ2, IER3, KIN, CITED2, DKK4, IL12RB1, KCNV1, PIK3CA, IL2, HBA2, LOC102724560, SNCA, RAB39B, DOCK7, PIK3R3, NUDT18, VEGFA, TBC1D20, POLE2, IFNA21, HDAC4, HTR2C, P2RX7, IL23R, GDI2, MCL1, RPS14, KDR, CLCN7, NPM1, LHFPL4, CIMAP3, NOD1, GAS6, PTPN13, EPHA3, POU4F2, LEP, DOCK6, DENND10, EHHADH, NUDT7, PRKDC, RB1, LRRK2, MAP3K20, CYP4F22, SOX21, PRAM1, FOS, GSK3B, VPS13D, PKDREJ, TAOK1, PIBF1, TCIRG1, KCNA2, ZHX3, IQSEC3, RAB11A, SLC26A3, STUB1, IL33, PRKCA, MID1, OTUD4, PHLDB2, UBASH3B, GDF7, ZNF540, NLRP6, REST, KIF25, MCOLN1, PLXNC1, SSU72L2, MGAT1, OR4K14, EEA1, CDKL2, GBA1, SLC39A10, WNK3, TENT4B, LRRTM4, TBC1D24, MCM3, HOXD13, NMT2, E2F2, EPHA2, FABP4, NCCRP1, GZMA, GLI1, PPM1D, IFNA2, IL17A, GNGT1, GRN, IL12A, YBX1, COG1, CUL3, SRF, RALBP1, TTN, HYAL3, TUNAR, SLC4A3, IL6, PQBP1, MITD1, UPF3A, TRAF7, H2AZ1, HCRT, GCM1, PDZK1, PVR, PKD1L3, SPTSSB, HLA-DOB, SLC22A7, GTF2A2, TNF, EXT1, RS1, FOXF1, RHOV, GTF2I, KEL, TPPP2, NDUFS1, SULT2B1, KARS1, FGF16, VPS18, HK1, SPRED1, DIP2A, STT3A, FGF2, FGL2, NPC1, SLC10A6, PRKD2, COLEC12, USP30, TARS3, RNF31, NDUFS6, RSKR, P2RX4, PI4K2B, DAOA, TGFB2, FCRL6, SHTN1, NDRG4, NUDT16L1, LPL, VPS26A, PREX1, TMOD4, MYBPC3, DDRGK1, PCSK2, NRK, ITGB8, RAE1, VPS37D, GBP1, TWF1, DCD, PPARD, PSMC1, FOXG1, MAN1B1, IFT172, TEAD4, KRT76, HLA-DRB1, PIK3CG, EDN3, EXTL3, RACK1, TESK1, EML2, WNT6, RPS6KB1, RAP2C, RCC2, MYH9, SEMA3C, JOSD1, SLC9B2, KNG1, P2RY4, GPX4, MYL4, GJA1, DCSTAMP, DAB2IP, IGFBP3, HGS, VCP, PPP1CC, SLC39A9, ILF3, LPAR4, CRK, CSHL1, LOXL3, CPOX, KRT9, SMARCB1, GATA1, ENPP4

Column: peerj-13-20467-s006.xlsx-c5_go_v2023_2_Hs_symbols-Unnamed_346
Genes (508): CRY2, RORA, PLA2G3, SPNS2, MGAT2, NOG, SOX30, STX12, CPT1C, CXXC4, PRR7, SCIN, HABP4, MICAL2, SNCA, NRP1, UBR3, SCN3B, FOXO1, ITGB1, HLA-G, SNTA1, LSM3, TMPRSS11A, GLI2, TNFRSF1B, GUSB, PTPN6, DNM3, KLRC4, PSMC2, PANX1, LPXN, SHISA6, IFI35, ILRUN, ENTR1, MLLT3, CIB1, VIM, REEP3, TAOK2, FZD10, CNN3, RHOT1, SLC9C1, DAXX, RPS6KB2, ENY2, WASHC1, MYOD1, LTF, SBK1, IGF2, HBB, IL6R, RHPN1, UBQLN1, IFNA2, INSYN1, LYN, STAT2, MKKS, HFE, FLT4, DNMT3L, MAN1C1, TPPP3, P2RX7, FOXD2, PTPRA, FLOT1, CTBP1, NOSIP, CST1, KPNA2, IL20, CWC25, PMAIP1, HSP90AB1, COPG2, PKIG, SH3GL1, SCARB1, GNAO1, FOSL1, HMGA2, PRKG1, RPS19, XIRP2, TFAP2B, RBBP4, IL20RB, CTSC, MND1, DAZ4, FMN1, SPRED2, FERMT2, PRDM9, PLXND1, COPE, SASH1, MDM2, WNT7A, GDF10, MYLK2, GBP7, PABIR1, LSS, FGF21, SYT12, NOD1, PDE8A, PROK2, COG2, HCK, GABRR1, SLC38A5, OGT, RALBP1, DMD, SMPD2, CYP4F3, OBSL1, NDUFC2-KCTD14, MIMS2, RTN4, IGF1, NCK1, PHB2, MRPL1, TRAIP, KIZ, TAF9B, IL2RA, IFNA4, KRT3, SVEP1, NLN, HIP1, ERBB3, EPHB2, IL5, RUVBL1, DYNAP, POLR1B, MST1R, CORO1A, GUCY2D, SLC11A2, CA5A, H1-0, LAMTOR4, OR5AC2, YTHDC1, GATA4, PIK3R3, KIF2B, NUDT17, ITLN1, CSK, SLC12A1, IL27, NDUFS7, FGF20, SETD2, ZFYVE1, GLRX, PIK3R1, OR56A1, NCAPH2, TUBB4B, VPS39, DNAJB1, IDS, MYT1L, TNFSF11, IL1R1, HNF4A, TERT, RCN3, GTF2B, SEMA3F, HAND2, FGF17, TNF, IRF4, LRFN5, PPP3CC, DKKL1, VPS26B, GH2, TSSK4, OR10H5, VSIR, IQGAP2, SOFU1, NR3C1, ENC1, MYL7, VEGFA, SLC7A5, SGCB, PRDX2, SLC22A3, IL12A, PRDX1, EP300, MCOLN2, NDUFA13, HAP1, RPS14, SRRM2, CPS1, SKAP1, LEPR, MCM2, RAMP3, CSNK2A1, GATA2, LRP4, DDX20, GPHB5, PLPP3, IMP3, JOSD2, GFRAL, NCAM1, LTBP1, USP7, RAB11B, ST3GAL3, PCSK4, XPC, PPME1, LRCH1, CEP97, KCNV2, EXT2, IL12B, SELP, RAD51, JCAD, COX6C, SOD1, LRRN4, TMOD3, RNMT, SLC3A2, SLC25A17, REST, TRIM56, LEFTY2, GHR, KIF23, TWF2, NDP, USF2, SRGN, KCNJ8, MPV17L, SLURP1, SLC26A5, NR1H3, RETN, GMFG, ZDHHC2, HLA-DPA1, MARCHF8, EDNRB, ERAP1, GTSF1, SEMA7A, TGFBR2, GDF9, EPHA7, OPRL1, CKAP2, FHL1, OR10H2, MICALL1, PRKACA, SARAF, TMSB10, KLF15, STING1, MEIS2, TBC1D32, PHOX2B, GBA2, YBX3, CHST2, CLK1, ELAPOR1, WNK4, IFNA21, SIRT1, EEF1AKMT4-ECE2, DDX19A, GABRA3, TENT5C, SSNA1, EIF6, IL17A, DRD2, VSTM2A, NPL, FGF16, RYK, E2F7, FGF9, SMARCC1, OR4K15, KCNA3, TRPC3, SIX1, NDUFA2, MT1G, PRKCA, TFAP4, STX1A, KLHL15, PPP1R35, GATA1, PIK3CB, VEGFB, CDKL3, FRMD6, CX3CL1, MAP2K1, TMBIM4, NAGLU, IL1B, KCNC3, KRT77, IFT52, CRYBA1, WASL, YES1, GRP, MTURN, HOXD3, G6PD, NMD3, SUV39H2, EPC1, POLG, NDFIP1, EPPIN, PKD2, WFIKKN1, CSF3, LAMP3, ELANE, PSEN1, KHK, SSU72L3, RAB33B, SCUBE3, PYCARD, TGFB3, GTF3C5, DACT1, STT3B, SMN1, PRKCB, MT3, IL13RA1, LARP7, MID1IP1, SGO2, PDYN, HEATR5A, DDB1, KCNN1, NKIRAS1, LRIT3, KAT14, FOXL1, NR1H4, NRG3, IAPP, WNT4, DPYSL3, HDAC5, P4HA2, OVOL1, GDF6, IGFBP5, MYH11, PCGF2, PITX2, SPG11, OR5H15, USP44, SCIMP, CIB2, KLF2, SIN3A, SNX7, PANK2, MIEN1, PDLIM3, ING4, PRKAG1, PPP1CA, WBP2, FA2H, RPH3A, CYTL1, SIRT2, PPP1R10, FOXF2, NANOS1, RPS15A, GNGT2, PIP4K2A, KCNC1, SRGAP2, ITGA2, NDUFS2, DDIT3, DCLK2, NOD2, EML3, RCC2, FLNB, RAB3GAP1, PIK3CD, COL13A1, PRKAR1A, FXR1, ZNF598, LRRC38, NUCKS1, HTR2C, ZFP36L2, GLIPR2, HLA-F, GRK2, CYC1, MAG, SCG5, DOCK7, TICAM1, DCANP1, PPARG, SEMA4D, SGCZ, DISC1, GP1BA, DDT, DOK7, KIF15, FSCN2, RBSN, RPS15, PDE5A, FGR, TDP2, NCR3, KRT23, UCN, GABRB2, GHITM, NYNRIN, PRAP1, MED1, CWH43, SLC26A6, UBE2Q1, MTMR7, E2F8, P2RY6, SLC6A4, MUSK, STAT6, HK2, DLL4, FZD7, MAP3K10, DENND1A, IGF2BP2, NUDT19, RAN, CUX2, FYN, RHOA, SLC39A12, JUND, ISM1, RTBDN, RALGAPA1, PYCR1, MAP3K21, DYNLT1, TWF1, HESX1, TEN1, RUVBL2, SQLE, SP100, CNGA3, CRABP2, OR5T1, TENM4, NPRL3

Column: peerj-13-20467-s006.xlsx-c5_go_v2023_2_Hs_symbols-Unnamed_347
Genes (502): WDFY1, EPM2A, SGCD, EEF2, SSX2IP, HLA-DPB1, GABPA, ELOVL1, FGF3, PDLIM4, KLRC4-KLRK1, PRKCA, FAM20B, SDHA, ORC1, CTBP2, PIK3R2, NR1I2, JUN, TAOK3, STON1, NR1H4, GFRA1, MT3, DDX20, SMAD3, CA5B, SLC22A4, KDR, RPS19, IGFBP1, IDUA, IL18R1, PLA2G1B, MKS1, NCK1, LTA4H, KIF2C, STXBP4, GAB1, PML, CYB5R1, SERPINE2, HDAC4, HEATR5B, MYOG, FZD5, COG3, SBK2, PAM, PACRG, GZMA, LTBP2, TSSK6, NRP2, ULBP1, ENDOG, CYB5R4, PPARGC1A, FOSL2, PIP5K1A, NANOS2, MICALL2, SLC12A2, CDKL4, EPHX1, WNT1, LETMD1, RFFL, NMNAT1, KCNIP3, CST2, LRRC32, LTK, IQGAP3, ST3GAL4, RAB3GAP1, S100A9, KIT, TICAM2, SEL1L, GTF2E1, WFIKKN2, GHRL, HBD, PPP1R9B, NRP1, KCNA4, NLRP1, SLAMF1, STX16, RALGAPA1, MEX3D, PANK2, GDNF, TRH, PSMC3, H1-1, DAG1, FZD2, DENND1B, KRAS, SEMA3G, PACSIN3, ZAP70, DRD1, EYA1, CTTN, RCC2, SERINC1, CWC27, VEGFC, FMR1, NUDT2, ERBB4, POTEE, OR10H3, VPS29, CNOT12, RAD51B, COX7A1, FGF18, TDRD12, GABRA4, DDX1, RNF14, MORC2, TESC, KCNC4, SAG, HMGB2, MGAT3, NPY1R, PARK7, GBA1, LAPTM4B, TNNT2, DPYSL4, SRGAP2C, PTPRC, OCSTAMP, THBS1, FLNA, DCT, DAZL, SYT7, GLI3, DRGX, SIX3, IFNA5, IFNA21, HAX1, KCNN2, RAB11FIP3, GPR101, PPP1R15A, MTMR8, DLC1, NDUFS8, VAMP2, RAB3GAP2, MINK1, E4F1, HLA-G, CHST4, KRT24, MINAR1, DAB2, MRPL10, NONO, GNB3, SHOC1, LRP2, MYH6, OR4K17, PIP4K2B, PDGFA, COPZ1, TCHH, DMTN, RAN, CYP4F8, CSNK2B, FOXO4, IKBKB, HOPX, TRIM10, SCRIB, SIPA1, CETN1, STAT5B, TMPRSS11B, TEX15, GIT1, FGA, CSF1, ZAR1, DNTT, OR56A3, MARCHF9, HOXD4, RFX3, IL1R2, RUVBL2, JAK2, TMOD4, SPIDR, SLC28A2, E2F1, CSH1, GYG1, MAP3K11, ITGB1BP1, EPRS1, GABRB3, PYDC1, PRKCE, FGFR1, TBX2, SLC25A21, HK3, HTT, FLRT1, DAZAP2, EGF, CLASP1, IL13, GJA4, EPHB3, PRKAG2, GSDMD, PENK, RASA3, IMP4, SHH, ERAP2, XK, XRCC3, SETDB2, GABRR2, PRELID1, NR4A3, HLX, KAT2A, CLK2, OR10J1, S100A12, S100A10, SERPINA1, CRB1, FRY, TNFRSF21, NRDC, GBP2, RALGAPA2, CIB3, FST, DOCK8, IFT57, LMNA, SPRED3, SLC39A14, MAPK1, RACK1, LSM4, PPP2CA, KIF24, MCM3AP, FMNL3, E2F8, TMED2, CREB1, SULF1, FANCC, PRICKLE1, SLIRP, PRF1, IL1RAP, NSMCE1, TPR, SPARC, HAUS1, MASP1, PIK3CB, KEL, XRN1, ZDHHC5, INSYN2A, MYLK2, FLRT3, ING5, LRCH4, NDUFS1, UBR3, GP6, TRPM2, OGG1, SIAH1, HBE1, SLC40A1, HIP1R, PDPK1, PRKAR1B, FOXD3, KCNC2, THOC1, HGS, NDUFA3, MPLKIP, ITGA2B, NCSTN, REEP4, SMARCC2, SRC, NDFIP2, LRP8, DHRS7C, RGL1, NEFL, COPG1, VIT, PRSS56, NDUFS3, EMC6, STX1B, CNTLN, RBBP7, MAP1A, RANBP1, PPT1, TRIM6, NOTCH1, SYCP1, PADI2, FOXL2, XCL1, RHPN2, PRKN, KANSL1, EPHB1, LRP1, POU4F1, LACRT, GIGYF2, CSNK1A1, NECAB2, PNP, CLC, GDF7, HEY1, GLUD1, NCKAP1, PIK3R1, SSC5D, SCX, HDAC6, PKD1, PANX2, MTM1, JMJD4, SMN2, OR5AK2, TNFAIP3, YTHDC2, OPTN, SPG11, LRRTM1, SIRT2, CRPPA, IGF2BP3, SLC12A4, OR5H2, GDF11, NDRG1, KLF3, SLC38A6, SOX4, SNTA1, MECP2, PRTN3, GNAQ, MCOLN3, LRRC52, GAS2L2, RNF207, SLC22A12, KRT78, ELAVL1, GZF1, DCST1, MT1H, IL21, LAMTOR5, COTL1, SNX8, NUDT18, HSPA8, IL18, PKD2L1, GATA3, ONECUT1, KRT31, SOD2, DDX23, POLH, ERBB2, VAT1, GNAI2, PRKG2, PCSK5, ROR1, EPHA3, IFNA2, EP300, IFNA4, TERF2, OLFM1, FOXG1, DYRK1A, RPS16, IL6, DOC2A, COL14A1, VPS41, TCF7L2, SCN10A, SPA17, PRKCQ, FGF23, IL7R, RPS15, NOS2, TMSB15A, HYCC1, FGF2, IL27RA, RHOT2, IRF7, SENP2, WNT7B, MYCBP2, TXNDC15, FLG2, DDR2, SRSF1, NAALADL1, KMT5A, SKA1, FZR1, DPP9, PIK3CG, OR5T2, DNAJB2, UTRN, KIF20B, SRD5A3, MYMK, MED20, SH3GL2, PKD1L1, RPS6KC1, SSU72L4, PLEC, MSH2, CYFIP1, PKD2, SLC6A5, SLC9A8, IGF2, IL2RG, GRK4, RTN4R, HDAC1, CX3CL1, WASHC3, SEPHS1, POLR1E, MAP3K3, WNT3A, USP8, IL12B, GP1BA, SMPD3, GATA2, DLG1, LEP, ID2, VIP, MUC1, PTPRD, UCN, RD3, TGFB1, SFRP1, CNGA4, UBR4, WFS1, MAFB, IMMP1L, CX3CR1, ENPP2, NKIRAS2

Column: peerj-13-20467-s006.xlsx-c5_go_v2023_2_Hs_symbols-Unnamed_348
Genes (503): TRIM62, HVCN1, VPS4A, NSFL1C, PRKN, ID3, OTUD3, DNAJA3, NLRC5, IL1RAP, RUFY3, IFT74, NDUFS7, GGN, MLF1, IFNA5, EML3, TRPV6, DNTTIP1, FOXH1, DRC4, CUL3, MARVELD3, GIT2, RFX6, SLC12A3, TRPC4, NCK2, MIEF1, CRB2, NECTIN2, NTRK1, GZMA, SERPINF1, SDHB, FN1, HOXA11, RPS23, TELO2, FOXP1, TNFRSF1B, PDGFC, SSU72L5, VAMP3, EPHB2, NRG1, EPHA4, GARNL3, PRKCD, COG4, OR5H6, HIF1A, RALGAPB, NANOS3, KRT32, PKD2, GTF2E2, GHSR, KSR1, RIOK2, FZD6, SMCP, GOLPH3, VDAC1, DRD2, CPTP, ESPL1, CYFIP1, PIP4K2C, TGFB2, ELAVL4, SLC38A7, RANGRF, IFT54, GPAM, MT1HL1, EPX, GSN, NMNAT2, PAK2, ROR2, OR56A4, PRSS1, XDH, PODXL, ROCK1, DNAJB4, TDRD9, TNFRSF9, ECT2, SBK3, SPRY1, SMARCD1, NUDT3, DOCK10, CSF1R, LMNB1, SIX4, GDF7, VTN, KDM2B, LTC4S, LALBA, IL21R, KCNB1, MCRS1, PREX1, VPS35, HOXD8, GATA1, HMGN5, OR5T3, DDX21, PYDC2, PRKCZ, NDUFAB1, MGAT4A, IFNA6, GPR119, H1-6, NEDD4, HLA-DQA1, EAF2, NCF1, IK, DPYSL5, RAPH1, WDR41, LRRK2, CSNK1A1L, ZFP36L1, SLC24A4, IMMP2L, LRP5, ITGB1, DPYSL2, NSMCE2, IL10, SYT11, KISS1, NOTCH2, NDUFV1, FBLN5, MASP2, DCST2, SCYL3, HYCC2, TRIM11, CRK, S100A4, OPHN1, FOXA1, FOXM1, RGS14, VEGFD, EREG, TFPI, PTAFR, RAB43, PARK7, SEMA4A, TGM2, ERG28, NUDT19, RPS16, OVOL1, PRKCQ, ZAP70, LYPD1, MLLT3, HEY2, KRT25, SPRN, HKDC1, RANBP17, NCKAP1L, ELOVL2, PJA2, PIK3CD, FMN1, EP400, TMPRSS11D, KLRD1, SCN11A, OR4K2, SMO, LGR4, KRT79, GABRR3, SLC6A6, LAT, TERT, EPB41L5, CXCL12, SOD3, IGFBP5, POLI, IL13RA2, SORCS2, LGALS3, MUS81, CIDEA, RYR1, FUZ, IER3, ZC3H12A, TTBK1, SARM1, ULK1, RYBP, TNRC6A, FAR1, RDX, PPM1D, SLC39A4, CYP4V2, ITGA5, HDAC2, CYB5R2, SPRED1, MRPL11, TET1, GBP5, GCK, GIMAP5, DAB2IP, CXXC1, FGFR2, TMSB10, IFNA4, SRSF10, DNAI3, SPN, PKD1, COX7A2, SERPINB3, FZD4, KIF3B, CYFIP2, PAEP, DDX3X, IRGM, STXBP1, SNTB1, TMED3, XCR1, NR1D1, UMOD, NR3C1, PRKCB, MED1, GNA11, H1-10, YTHDF2, PDLIM5, OSGEP, SFXN1, EFNA1, TNFRSF11A, CTCF, CDKL5, OR10H4, RAD51C, HTR1A, SH3GL3, MYH6, ULBP2, KLF4, NECTIN3, DCX, IL12RB1, SIAH2, IFNG, MED28, NSF, PAGR1, XRN2, LARGE1, TECTA, ZDHHC2, LSM5, PRKCE, MOS, NDUFA5, COL15A1, GOLGA2, HCAR2, SLC41A1, HDAC7, FOXD4, NEO1, WNT3, SEMA4D, MSH6, INO80, SHOX2, SPHK2, MTOR, PGRMC1, KCND1, CX3CR1, GATA3, SKP2, HFE, VIL1, RALGAPA2, CSH2, PRKAG3, KMT5B, IL6R, MYH7, TFB1M, KIF23, FRYL, NSMAF, USP9X, MAP3K12, SRP54, FGFR4, GNAS, DDRGK1, MGAT1, NECTIN1, FGF19, PTPRO, KAT2B, POLR1G, DSCAM, POTEF, LSG1, PLA2G6, PPFIA1, SOX9, SELENOI, EPO, PIRT, EGFR, HAUS2, SLC22A5, SLC25A44, CNGB1, UBR5, GLIS1, RNF25, GP2, EPRS1, WDR77, PKHD1, IL18R1, NOP53, DLG2, INKA2, FLOT2, CETN2, SLC15A3, DDX28, LRP4, LAPTM5, RXFP2, SH2B3, MARCKS, MAP3K4, EPN2, PSEN1, THY1, LRRC55, COPZ2, GZMB, MTCP1, GATA4, TIRAP, STK36, DOCK9, GABRA5, CLASP2, PRELID2, RBBP8, KANSL2, UCN3, SYT9, FLRT2, KCNE1, GABRB1, UTS2, ZCCHC17, INAVA, IL18RAP, CSAD, STX17, PITX2, TMSB15B, KCNN3, IGFBP2, MCU, HMGB1, CIB1, IL33, SKA2, SREBF1, STON2, SERINC5, CLCF1, TCIRG1, RFPL1, IL2RA, NOTCH1, LRRC4C, SLC28A3, E4F1, TOMM20, LEP, CNTN2, ZDHHC5, PSMC4, SMNDC1, MAP1B, IL23A, SYCP2L, LYN, SYAP1, ITGB3, PLEKHA3, S100A8, RPS17, PELI1, MRGPRX2, RGL2, SIRT2, SSTR1, PPP2CA, OGT, WNT1, JTB, PDGFB, PPP2R1A, KIF5B, CST11, KAT2A, ST6GAL1, MYOCD, SLC39A8, HCN1, SLC23A2, DIAPH1, SMPD4, GABRD, PCSK6, PRKAR2B, PIK3R1, KARS1, SLIRP, MALT1, SEPTIN1, TICAM1, EYA2, SCARA3, NANOS1, HECW1, DLG1, COPG2, HBE1, GAL3ST1, DENND1C, ENTR1, LTBP3, H2AZ1, GGNBP2, SGCG, CLK3, GJA5, RS1, NDUFS2, HERC5, MYC, FGB, PARL, PNKP, YBX3, ORC1, RAB12, XIAP, SULF2, DAP, GDF9, STING1, MYLK3, SERPINA10, CST3, PLN, REP15, IL1RAPL1, INSYN2B, KIF25, DBH, PTPRJ, PPP2R5B, RACK1, GRK7, DBF4, KIF3A, PANX3, FGF6, NPEPL1

Column: peerj-13-20467-s006.xlsx-c5_go_v2023_2_Hs_symbols-Unnamed_349
Genes (498): KIF3B, RXRA, CUL7, SIRT7, HBG1, HNF4A, SGCZ, HACE1, KDM1A, SLC29A1, PARD3, KSR2, POLR2F, IQSEC2, DDB1, FN3K, MATN1, MPHOSPH8, GOLT1B, ZAR1, ROS1, NCKAP1L, CXCL17, KRT33A, LRRK2, TRPV1, MACROH2A1, CRB3, NUPR1, H1-7, RAPGEF3, SAP18, FN1, MAP3K5, NFU1, MYOG, NCOA3, RYK, ST6GALNAC2, SP1, PPP1R9B, PLA2G1B, PLEK, TMEM115, MDM2, LHCGR, NF1, ZNRF1, KCNN4, ERCC8, TICAM1, OR56A5, ERFE, TNFSF11, DDX39B, SKI, ERAP1, LARS1, CYLD, MCUB, NOTCH2, SGK1, TERT, VWA2, DLG3, ITGB5, SORL1, SERAC1, PKD2, PRKAR2B, NSF, HEXIM1, GATA5, MALRD1, HOXA5, SDHC, GSTP1, GFRA1, DRD4, DTL, TMPRSS11E, HCLS1, MEAF6, CLK4, HECW2, CST4, GAS6, NT5C2, COL16A1, LACRT, CTCFL, YAP1, LARGE1, POT1, TNFRSF1B, HCN2, RIBC2, PRKD1, IL33R, LHB, SCN1A, TGFB3, HMGCR, PSG9, COX7A2L, GDI2, STMP1, GPC1, NEDD4L, OR5AL1, TMSB15A, IL1RAPL2, RUBCN, FOXD4L1, OR10A4, GPR12, S100A9, ZDHHC7, NR3C1, LATS1, SSTR2, NUDT3, HTR1B, SLC12A4, SYNE2, CLDN7, ZYX, SIRT1, PLEKHF1, STX19, KCNC1, CRKL, INO80B, SMPDL3A, CYB5B, NOLC1, GPAA1, CYB5R3, IL1A, DNAJC6, GJA1, ELOVL3, PRMT5, GATA2, NECTIN2, NDUFS3, VCP, TFEB, H2AB1, IFT80, FGFR3, EFNA3, PROM2, GABRE, PDLIM7, MT1M, OR5V1, MYOF, LTBP4, KIT, HDAC5, CORO1C, DDX3X, TICAM2, PKLR, LRP6, ZBTB18, CYP4X1, ID4, MUSK, OR10J4, IL15, VEGFB, KRT26, RALGDS, PRKDC, ECD, PLA2G6, TFB2M, NT5C3B, IL23A, SYCP3, CITED2, CENPE, S100A6, KBTBD8, FOXC1, SNAI2, CETN3, IL34, GLIS2, DENND2A, RANGRF, TFPI2, RIMS1, YWHAB, VMP1, ERAL1, FGF8, WNT4, PGLYRP1, RICTOR, TRAPPC14, CSN2, MRPL12, ELOVL1, TRIM13, LGR5, NR3C2, PYDC5, KAT5, PDGFC, PRKCB, SLC6A7, TDRD7, TTBK2, RBL1, EPHB3, PORCN, WNT3A, HLA-DQA2, RPS19, CSDE1, ZFP36L2, PKHD1, KLRK1, KIF24, EDN1, RYR2, IL23R, GHRL, MGAT4B, RHBDD1, SNAPIN, PAFAH1B1, ERN1, FGF2, ITGAV, PSMC5, PHAX, IFNGR1, LST1, ZDHHC22, ST14, PRKCA, SLC15A4, SGCE, GRXCR1, MAPK14, FOXJ1, KCTD20, MYD88, EPC1, PANO1, POLK, RANBP2, GBP1, SMU1, FAR2, SRC, MAFG, LSM10, IRAK1, TNFSF13, PRKCG, KRT80, HIP1R, CYP11A1, MN1, TCF7L2, NUDT4, MYL2, RAB13, MEOX1, SCARB2, FOXP3, TBX21, OTUD7B, PABIR1, NBAS, HMOX1, H3-3A, TSHB, RECK, STUB1, SSU72L6, RAD9A, HMGB2, COPZ1, ZBTB7B, MATR3, IGFBP5, WARS1, KCND2, WTAP, DPYSL3, CSF3, SEPTIN10, PASK, IL6ST, FIS1, SLC4A2, DAPK1, PPP2R2D, VILL, FZD1, CSHL1, NPEPPS, IDH1, MSX1, SPINK1, ULK2, EP300, GNAT1, RGL3, OR4K3, NTRK2, NDUFS8, TSPAN6, IBTK, DSCAML1, OR10H5, DBT, UNC5A, PKN1, SH2B3, RET, SLC27A2, PCSK7, LARP1, POTEI, HGS, SEMA4B, DNAJA4, TGFBR1, CR1, GALNT3, CSNK1D, FOXN1, IFNA5, H1-2, SLC38A8, SHANK1, NDUFA6, EPGN, TOMM70, STXBP5, KMT5C, SHANK3, MTPN, EHD1, SIK1, GPC4, SLFN11, FSTL4, TENT5B, SLC39A5, PAK1, SLC41A2, SMARCD2, RPS17, PRKCZ, NSL1, ENKD1, CNTNAP1, PDGFRA, UBR7, KANSL3, NETO1, KLF5, TLR2, GTF2F1, SEMA7A, SLC22A7, GCLC, EPO, WAC, GEN1, GDNF, LGALS3BP, PLD6, ROCK2, GABRB2, DOCK4, PTPRK, IFNG, PPARA, MEF2A, VPS4B, OVOL2, RAB5A, DDX42, IL2RG, KLF4, RPRD1A, SET, SPRY2, PARP1, NEDD9, TAMALIN, OR51E2, MIEF2, SHH, TBC1D4, RPS27, NANOS2, YBX1, ZC3H12A, SRSF11, SERPINA11, PAN2, DDX11, KDM6A, THY1, DLG1, HLX, ERGIC1, IL1B, FOLR1, F3, RNF6, FIGNL1, LRP8, SERPINB2, DAND5, EZR, DNTTIP2, MAP2, DDIT4, FLRT3, CA6, FGF10, PPP4C, SQSTM1, TNRC6B, MAP3K13, SKA3, PTPRS, MMP12, NDUFV2, VAMP8, FZD7, RARG, SNTB2, TMSB15C, CNGB3, EAPP, ST3GAL4, RALGAPB, PRSS2, DLG5, UCP2, RIPOR1, MYG1, FZD9, HOXD9, SREBF2, PRELID3A, NPLOC4, NLRP2B, IFNA6, MAGT1, ITGB1BP1, KIF26A, TFDP1, ING1, SLIT2, MYC, HDAC8, GC, GJC2, CST9, SLC25A33, NOX3, PTGDR2, DNAJB6, WIPF3, ULBP3, SCN11A, PPFIA2, FOXO3, DBF4B, LMNB2, COG5, IL6, GABRA6, GOLPH3, GIGYF2, HAUS3, GNPNAT1, LSM6, DOK7, ITCH, PLCB1, IFNA7, NDEL1, FBN1, PRKCD

Column: peerj-13-20467-s006.xlsx-c5_go_v2023_2_Hs_symbols-Unnamed_350
Genes (494): KAT14, YBX1, NDUFS4, MMP14, GPBAR1, MT1X, KCNQ1, MAP2K4, KDM2B, MDM4, GBP2, IL2RA, ERLIN1, GTPBP2, TAPT1, PRXL2B, EPHA1, PLA2G1B, SKP1, CSNK2A1, FRG1, GPNMB, GGNBP2, MVP, SLC29A3, PDXP, NETO2, PAFAH1B2, LIG1, SETD2, LEP, LOC102724159, YWHAH, FGF20, LAX1, S100A7, HNF1B, PRLR, PAF1, NCOA4, SUSD4, DMAC2L, FGFR4, NTN1, TELO2, PPP3CA, STAB2, GAA, CYGB, GABRG1, RAB7A, HAMP, FMR1, TGFB1, MECOM, ST6GALNAC3, KRT33B, CORO2B, CFL1, USH1C, COG6, ITGAM, GLIS3, SFN, NLRP6, SNIP1, RXRA, ITGAX, PGLYRP2, TMSB4X, RPS6KB1, IFNA2, IGF1, PRKACA, MRPL13, GFRA2, NBDY, KCND3, COL17A1, PLA2G3, FOSL2, FZD8, STX10, IL1R2, PTK2, NUDT4B, DNM1L, HHEX, HOXA5, CSF2, LSM7, RYR2, SERPINC1, MUL1, SKA1, IGFBP7, MFSD8, CST9L, SH3PXD2A, SPHK1, MAD2L1, TMSB15B, RANBP3, GJA10, HMGCS1, SOX11, DDR1, OR5AN1, GBA3, TMEM165, TIAM1, ZER1, ITPKA, PARD3B, PRKDC, TGFB2, SLC46A2, FZD2, GPR132, EHD2, HIP1, ERBIN, SNTG1, GOLIM4, HK2, CTDP1, INPP5E, ZFP36, CA7, SLC22A8, HLA-DQB1, TANC1, IFNA7, DDX3X, KL, USH2A, FOXD1, IFNGR2, DSN1, RPS27L, LCK, TXK, CYP4Z1, MIPEP, ERGIC2, LUM, UNC13D, FYN, TIPRL, WAPL, RPS18, S100A10, COPZ2, TICAM2, TNFSF4, ICAM1, GIT1, POLR2L, ZDHHC23, CLCN1, ERBB3, VPS8, FAIM2, ERI1, RALGPS1, PRKCE, RIMS2, CSNK1E, GSTM3, GPC2, SLC27A1, LSM11, ZNF335, UFL1, FBP1, PPARGC1A, PAX2, DTX3L, SRF, DBNL, PARK7, NFS1, KIF25, DNAJC1, KRT81, NECTIN3, RPRD1B, IL36R, NTSR1, SLC25A5, SLC44A4, PPP4R2, DTNB, SERPINA12, FGF8, NACC2, DNM1, ILDR1, ITGB1, DENND3, OR10J5, SDHD, NEDD8, STX1A, SIRT1, RYR3, PYHIN1, HDAC6, PLCB2, LARGE2, KLHL13, FITM2, GOLPH3L, IL7, GTF2F2, EPC2, KRT27, PAN3, MCOLN1, OR5W2, VPS54, RFFL, KRT1, MGAT4C, SOD1, KDM6B, LYN, SREBF1, HES1, NTRK3, RBL2, EBF2, SCARF1, MRE11, WNT3A, SLC41A3, SHH, TENM3, CXCR4, IFNA6, TNRC6C, PLK3, P2RX7, PRKD2, OTX2, RELN, KAT6A, EPN1, EPGN, SGK2, IL36B, OCRL, TSPO, FNDC3A, NR1D1, TIMELESS, SSTR3, RPS3, NANOS3, RALGDS, PYM1, GATA6, CXCL8, TRIM36, ERP29, INO80C, MAP3K21, INO80E, LARS1, STYX, TTK, ELOVL2, DDO, UMOD, DTNBP1, MBD3, NDUFA7, SPTBN4, GHSR, OBI1, SERINC1, SORT1, DONSON, LIME1, FGF9, PEX7, TLR3, KCNC2, EDN3, H1-3, TOP2B, KIF4A, OR5I1, PRKN, TGFB3, MEF2B, ECT2, SDE2, POTEJ, ILF3, SEPTIN11, CNIH2, IRAK2, ITGB5, IL18, OR4K5, THBS1, NUDT4, SP7, PDCD5, SCN2A, PTPRO, ELOVL4, SHOX2, MAN2B1, MDK, STXBP6, SLC6A9, TSPO2, SLC17A5, HTR1D, TFB1M, TRIM14, SLIT3, CLP1, RHBDD2, IFNA8, LRTM1, WNT7A, SAA1, HMCES, MYOCD, SLC38A9, CYP11B1, PSMC6, CYB5R3, CLEC5A, RASAL1, FOXK1, LIF, KLF7, H3-3B, SHANK2, YBX3, SLC27A4, SRSF12, FAM107A, PSMA8, PAK2, STAR, SLC39A6, WASHC1, LATS1, MAS1, SMARCD3, KHDRBS1, FRS2, MATN2, GFAP, RAPGEF4, SMPDL3B, NR4A1, FKBPL, IL23R, PLEKHG2, RMDN1, OSBPL8, H2AB2, IL1B, FOXD4L3, ZAR1L, SLFN13, WNT5A, GRIA1, STAP1, LRRC4, VWC2, NPM1, PDE8B, GET3, NDUFV3, GLRX, IDI1, PLCG1, LILRB1, CSGALNACT1, DCAF12, CST5, CNTROB, IGFBP3, LPCAT2, HK1, PI4K2A, MNAT1, DAZAP2, DPH3, CKLF, PRKAA1, DEDD, LRPAP1, HDAC9, HSF1, OR10J1, TNFSF13B, PAFAH1B1, FOXG1, POLL, SEMA4C, SKIC8, ZBTB42, PKN2, NAV2, CYP19A1, OR56B1, IL24, PRELID3B, MKKS, GATA3, KIF26B, PSMB11, DLG4, PLEKHF2, ZC3H12A, PLA2G10, CERK, GABRB1, NFYC, CSK, RGL4, PPM1F, GDNF, MYH10, SLC7A1, PLXNA2, RPS19BP1, RAB15, HDAC3, CXCR2, SLC12A5, PTAFR, SH2B2, CLCN3, NPHP1, CRMP1, DDX60, DLK1, NUB1, HOXB13, PPFIA3, PYDC1, VAV1, HS1BP3, PCDH12, DOCK7, LHCGR, GALNTL5, SPTBN1, TLR4, DAPL1, RAD9B, TET1, TMPRSS11F, KDR, MUC1, EFNA5, MYRF, NEK7, TERF1, MAP3K6, NDN, ZFYVE19, MICAL1, VGLL4, PDGFD, RND1, MYH3, CR2, HAUS4, RUBCNL, GABRB3, FOXN2, NCSTN, WARS2, MYL3, PKM, PRRT2, SHB, NFATC1, SAP30, HCN3, EPCAM, NOX1, GNAT2, HBG2

Column: peerj-13-20467-s006.xlsx-c5_go_v2023_2_Hs_symbols-Unnamed_351
Genes (489): RB1, GFAP, STX2, MRPL14, RAB8A, INO80D, TGM1, FMN2, HHIP, MATN3, FKBP1A, OR5J2, FOXK2, OAS2, GIGYF2, CLCN2, PAFAH1B3, PRNP, DSP, SPHK1, FZD3, RUFY4, MAD2L2, ST6GALNAC4, JAK2, MED1, SLC39A8, OPHN1, PRKAA1, SCN3A, RPRD2, NUDC, GCH1, HDGF, RAB11FIP2, GLMP, GJD4, ERBB4, RALGPS2, TMED2, DEFB124, DAXX, VWF, PLA2G1B, MGAT4D, RYR1, SUMO1, NAPEPLD, PPARG, SMAD5, IL1B, NEMF, COG7, ZDHHC3, NUDT4B, EPN2, TRIM15, PRSS2, DPF1, S100A8, HNRNPK, SCN1B, IDE, ERLIN2, STARD3, CXCR2, ZKSCAN3, GRID2, TRPC1, CORO7, CYP46A1, DUSP1, CROCC, SPI1, OR56B2, DDX46, FOXP1, PTPRS, CLPB, RANBP3L, SSTR4, TMEM230, DCN, NDUFS5, DEDD2, TGFBR1, COQ6, NUFIP1, SLC12A6, ZBTB16, CGREF1, ELOVL5, TMPRSS12, RBM14, STAT5B, VIP, GPC3, SNCA, FGR, SORD, MITD1, HLA-DQB2, KIF2A, TRIM54, UNC93B1, KRT34, SMAD3, PPP4R3B, ERRFI1, PEAK1, LSM8, SLC17A9, SIRT6, FZR1, PARN, TBC1D1, CFAP45, KIF14, POLM, DMD, SEMA4D, ERBIN, GPER1, RPS21, WNK1, DNAJC10, YKT6, GABRB2, HLA-DRB1, LILRB4, MUL1, UCP2, SNX17, MBNL1, GSK3A, MAP3K7, GHRL, MAP3K5, GATA4, PLEKHJ1, PPFIA4, DTX4, DTNBP1, HCN4, FAM110A, INA, CSNK1G1, SHISA6, PAFAH1B1, ITPKA, SNRNP200, INTS4, ZBTB7A, UPK3A, GHITM, SRI, HIP1R, CXXC5, SKA2, POLR3D, COX7B, PLEKHH2, HOXD13, RGS4, MAD1L1, INS, DRD1, STX11, ZFHX3, HMGB1, SMARCE1, PTGDR, FOLR1, TFAP2A, RALGPS1, GGT1, IDI2, SIX1, PLCG2, OSGEP, NDUFA8, NAIP, PLCG1, RPS19, SCN10A, LIMK2, RPS15, HDAC6, PHEX, GNAI2, TOB1, HOXA7, EPGN, CSNK1A1, MMP2, GABRG2, MBTPS1, FBP2, PKN3, LCK, FRZB, SERPINA2, NPHP4, GNAT3, TFB2M, SH2D3C, MIP, TTN, LATS2, SERINC5, FOXA1, NHERF1, CSGALNACT2, IRAK3, FOXM1, PDE2A, CSF2RA, CNIH3, MYL7, POFUT1, TLR6, MOS, HES1, VTA1, HAND1, IL3, MCOLN2, PTGDS, MUSK, SEPTIN12, H1-4, MLPH, MSH2, CST7, NEO1, TLR4, WDR24, VAV2, DDR2, TGFB2, NCMAP, NR1H3, OR4L1, SLC9A5, TIFAB, COBL, LRRK2, NUPR1, GUCA1A, SYK, FZD9, SQSTM1, KCNC3, LRRC26, GTF2H1, LIG3, PPP6C, DBI, CSN1S1, LDLRAD4, H2AX, YTHDF1, SLC6A3, GBP5, OSTN, SNTG2, SOX2, ELOVL3, PDHA1, IMPACT, PPP3CA, NDFIP1, ZFYVE1, SRSF2, TLR2, SHOX2, PLXNB3, SRC, FOXN3, NUDT5, PRKAA2, KIF27, LPCAT3, MYH6, IL2, SDF4, KAT2A, MYH9, TMSB4Y, GAMT, IL2RB, TNIP1, GABRA1, ITGB1, PTGER4, EREG, IL10, XCL1, ERGIC3, IFNA7, SEMA3A, ZC3H12A, GPR135, CYP11A1, KAT6B, MARCO, NR4A2, KIF4B, VASP, RIMS3, ZFAND2A, KLF8, H2AB3, NDP, CYBA, SLC39A10, EBF3, OR5AP2, PSPC1, RND2, PBRM1, KLHL18, NUAK1, SBNO2, RUNX1T1, IL1RAPL1, HBM, KDM4B, ITGB2, PDGFRA, DCP1A, KRT28, CYLD, KCNE1, SLC27A4, PLEKHA4, RGS14, COL18A1, PPHLN1, EDNRB, MEF2C, DDR1, EPG5, CST1, RMDN2, IL1A, LRRC14, EPHA1, SMAD7, RGP1, TIAM2, CLIP3, THADA, IL27, DLG5, RPS28, RB1CC1, PICALM, TNFSF18, TET2, RHBDF1, FAM20A, RBM22, IGF1, TNFSF14, TAS2R16, LUC7L2, KCNQ2, HEXB, PRTN3, SLC11A1, NGLY1, EGF, SERPIND1, RHOB, TEN1, CYP11B2, FBXO32, NCBP1, RASGRP2, ZNF207, IGFBP5, NCALD, HTR1E, SLC34A1, IL4, LGALS3, WRAP73, SRPX2, MAP1A, OR6A2, FN1, GLE1, MT2A, HSD11B1, PRKCG, KLB, GHRH, SCARB1, PSMC3IP, CLCN6, FGF21, SLC25A1, RYK, SLC46A3, TIRAP, CYP51A1, EPHA2, HLA-A, LRTM2, PARL, SFRP1, MECP2, ERN1, NME4, MAP3K12, DPYSL3, CLASP1, NFKBIA, KLF1, SIGLEC15, WAS, KHSRP, NRDC, ENTR1, ZP3, PRKD1, LACC1, CRCP, RAB17, UTRN, PCGF2, GOLPH3, IL7R, DOCK1, SHH, DNM1L, NCOR1, MYOD1, UHRF1, DENND5A, HSF2, GFRA4, NQO1, EDN1, TIMP1, SAP30L, SREBF2, EHD3, PGLYRP3, PARP1, SLC9A1, NOTCH1, FOLR3, GJA3, PTK2B, ERLEC1, TERF2, HAUS5, HMGCS2, XDH, RAD50, CA8, IFNB1, STYXL1, LDOC1, INCENP, PLA2R1, NFE2L2, GUSB, PAK3, PLCB3, PYDC2, IFNA8, TIAM1, FOXD4L4, DLK2, SLC23A1, GATAD1, TYRO3, NFS1, PARD6A, FGFBP1, CTNNA1, TMSB15C, MKS1, SGK3, YBX3, KRT82

Column: peerj-13-20467-s006.xlsx-c5_go_v2023_2_Hs_symbols-Unnamed_352
Genes (498): MYOCD, NRIP2, DAAM1, SKA3, LAG3, TIMP3, HECTD1, H2BC1, PCNA, PRAP1, PPFIBP1, POLD4, LRRK2, DNAJC15, PYDC5, PAK1, RB1, NDST2, RAB13, NFIA, IL20RA, KCNC4, PRRT1, CTNNA2, PLEKHM2, RAD51, NR2E1, FPR1, KIF2B, GATAD2B, LHCGR, PTAFR, DUT, YTHDC1, SCN11A, PTPA, OR10J4, RGS2, SPIB, ZP4, HLA-B, HLA-F, DDX56, IFNA8, GTF2H2, FZD4, PPIA, KIT, MLF1, NUDT5, LRPAP1, SNAI2, TCN2, WASHC2C, RAB7B, GPD1L, PHPT1, UQCC2, HAUS6, DRD4, RIMS4, RND3, LEPROT, CYBA, SNRNP25, H2AC1, CREB3L3, NECTIN1, CSPG4, GNAZ, CA9, FAM20C, SLC7A5, ZP3, IGFBP6, FOS, PRDX2, HLA-DRA, IRAK4, KIFBP, VASP, HMGB2, TMEM108, HIF1A, CLASP2, RGS7BP, GAL, FIZ1, SORD, TYROBP, NHERF2, MRPL15, ITGB1BP1, RPS2, CGRRF1, CSF2RB, GHSR, TLR9, GABRG3, NKD2, OR5K1, NDUFA9, EEF2K, EPHB2, SRP14, GYG1, IL31RA, CYP11B1, MNS1, DERL1, ZYG11B, STYXL2, FBXO5, STX3, KRT35, GJA4, RAB21, UNG, OTOP1, SOX9, OAZ1, SEPTIN14, GIT1, ITPR1, SH3BGRL3, FOXD4L5, LIMK1, TNIP2, GPC4, DDT, PARS2, SFRP2, DOCK10, TBC1D10A, ESRRB, INAVA, ZNF655, CFTR, STARD4, CTDP1, PLK1, PLCG1, PTN, SMC1A, TIMP2, SEMA5B, ELOVL4, PLN, LSM1, SPA17, PAQR3, GOSR2, MBTPS2, RYR2, PET100, ETAA1, PRKG1, S100A9, SCP2, GAR1, STAT3, KLHL21, ELOVL6, NUDT7, INHBA, SDC2, STARD13, INPP5E, MRE11, TGM3, PARD6B, STX12, CSNK1G2, PRKCZ, SMARCA2, HOXA9, MCOLN3, HTR1F, MYOZ1, ERLIN1, SERPINA3, JAM3, ST8SIA2, MAPK1, IFNE, DNM2, NUAK2, HSD11B2, MAGEA2, PDGFRB, MGAT5, ILF3, TNFSF18, PDX1, CLDN1, RPS3, DCLRE1A, EPHA3, RMDN3, NBR1, OSGEPL1, GCLM, DPYSL5, FGF22, CNNM1, TGFBR2, SLC12A7, LIN28A, HEYL, MMP12, OR56B4, H1-5, NUF2, PTK2B, NR3C1, KLF10, SIK1, CYP7A1, GNAI1, RHOBTB1, TFAP2B, CLCNKA, RDX, DPF2, XCR1, RPUSD2, MYBBP1A, CYBB, TUBA1A, PAK2, GHRHR, PAK4, HPRT1, OR10K1, RBBP8, PDHA2, IL20RB, IL1RN, LGALS9, VAV3, SIRT1, DMPK, INSIG1, PRKAB1, NFE2L2, ZCCHC3, MIXL1, ZDHHC15, FOXP3, SLC6A11, CSTA, PSEN1, PRKCD, RANGAP1, DUSP10, TRPV4, SLC39A12, TMSB4X, ETFDH, HDAC1, FGFR2, SLC22A17, WDR41, NFKBID, GFRAL, FOXB1, KRT3, MED10, MPV17, EGFR, FOSL2, TEX14, LRRC38, PLCL2, LUC7L3, RRS1, PAX2, IL1B, COG8, HSF4, MT3, POLR3E, MSH3, MYH8, NR1H4, SLC25A13, MATN4, PAIP2, FOXL2, TRPC3, MYO19, ILK, STIL, RPS23, SIX2, STK10, CXCR4, SMARCA4, STAT1, GNAT1, GTPBP4, FZD5, LEP, PLCB4, YTHDF2, RALGPS2, DEFA5, EDN3, FKBP1B, TARBP2, UHMK1, LYPLA2, EBF4, MAD2L2, COL19A1, TNF, SCN4A, SEMA4F, ZFPM1, TLR2, SIX1, SVIL, TET3, NETO1, IL6, ZDBF2, CSRP3, PHOSPHO1, ERAP1, NUP153, TMPRSS13, SHOX2, TGS1, DCP1B, SEMA3B, TNFSF4, SCAI, TMEM59, KAT7, POLN, LIG4, GJA1, NR4A3, TRIM17, IFNB1, EPHA4, HELT, OR5AR1, CLN3, KDM6B, DLL1, DTX1, FSTL3, RALB, JMY, SLC4A10, NFKBIL1, PBX1, SERPINE1, FCGR2B, MAP3K9, PTPN1, PLET1, KMT5A, RBPJ, DDX20, EHD4, POU3F2, DENND1B, GNB2, CYP2A6, CRPPA, DEPTOR, KCNE2, RBP4, GPR139, PSMD13, CORO1A, PPM1E, GGA1, HPN, IFNG, SAP30L, CLPX, FOLR1, HMGB1, IL27RA, RHOBTB3, NCOR2, LPIN1, NME1, UGT1A3, PEAK3, SLITRK1, ESR1, GAB2, TLR6, OPRK1, INO80E, HAND2, PSMC6, VPS11, DCP1A, TLR7, GPNMB, MMRN2, GMEB1, LUC7L, VTI1A, RGPD1, SMPD1, CYP1B1, TGFB3, PSG9, MARCOL, SRC, MEN1, WNT4, SCIMP, GATA6, ZDHHC5, PLCB1, GABRB3, SCGB1A1, NUPR1, GARIN1A, SLC2A1, NR1H2, HGF, PTGES, OR4M1, FOXN4, DST, GSK3B, MAP3K8, MYLK2, KRT83, KCP, HBQ1, TLR4, PTGDS, ZDHHC21, DLGAP1, IP6K1, FOXN3, SHISA7, MUSTN1, ETFA, MEF2D, TNNC1, THG1L, FBXO17, COX18, MBTD1, SLC8A2, POGLUT1, SLC23A2, GUCA1B, GHRL, NDUFS6, PINK1, EPHA1, SLIT1, WASF2, LCK, DDX39B, NMNAT3, LDB3, SLC3A2, CST2, PRDM14, CORO7, OR6B1, STAC, GABRA2, RANGRF, UHRF2, KAT2B, ITK, RUNX2, SOCS1, SORBS1, VAV1, KCNQ3, TOM1, MAP4, KLHDC10, XIAP, GCSAM, NCBP2, COX7B2, IL4I1, SRSF3, TEP1, PARP2, NEXN, SERPINA12, ERRFI1
